Paper: PMC7335190
Gene lists read by software from the paper's tables and supplementary files (Rummagene). Names were converted to human gene symbols, whatever the organism studied; row order is not kept.

Column: 41420_2020_Article_291.nxml--Substrates
Caption: carcinogenesis and cancer progression by targeting its downstream substrates for ubiquitination and degradation (Table **1**)  FBXO45 targets substrates for degradation in human diseasesERαMunc13-1NMNAT2p73Par-4FBXW7ZEB1/2, Snail1/2, Twist1
Genes (5): UNC13A, ARHGAP24, FBXW7, PAWR, NMNAT2
